Paper: PMC9512793 (part 2 of 3)
Source: Rummagene, which extracts columns of genes from supplementary tables. Genes are given as human symbols even where the study used another organism, and not in the table's order.

Column: 41467_2022_33351_MOESM5_ESM.xlsx-23_mutation_profiles-C37
Caption: Profile_2 of 23 major tumor sites based on the ICD_10 classification system (Supplementary Data **1_Sequencing data_23 mutation profiles**)  Supplementary Data 1
Genes (99): PIK3C2B, AXIN1, NF1, EPHB1, NCOR1, CDK12, CCN6, BCORL1, SSX1, SOCS1, NOTCH1, DICER1, PLCG2, CBFB, MED12, QKI, FAS, SPEN, DNMT3A, BTG1, FAT4, EP300, TET2, TFE3, PARP1, FANCD2, KIT, MET, TAF1, VEGFA, ZNF217, LYN, MYC, RANBP2, CAMTA1, RB1, ARID1A, ESR1, GNA13, NOTCH2, KRAS, EGFR, BAP1, KDR, NFKBIA, KMT2D, GID4, ABL2, TNFAIP3, FGF14, ARID1B, CSF1R, CYLD, ATM, LCK, FAT1, LRP1B, TP53, SMARCA4, CHD4, PBRM1, FGFR1, KMT2C, MDM2, CIC, DOT1L, PTEN, ALK, HRAS, PPP2R1A, KMT2A, PIK3R1, NSD1, REL, PARP2, STAT4, EMSY, KDM6A, CREBBP, RET, COL1A1, ERBB3, CDC73, ERBB2, ATRX, FLT4, FBXW7, NSD2, POLD1, CDKN2A, SETD2, ERBB4, SOX2, BTK, PAX5, STK11, ETV5, CDH1, NRG1

Column: 41467_2022_33351_MOESM5_ESM.xlsx-23_mutation_profiles-C40-C41
Caption: Profile_2 of 23 major tumor sites based on the ICD_10 classification system (Supplementary Data **1_Sequencing data_23 mutation profiles**)  Supplementary Data 1
Genes (174): PIK3R1, ETV5, NFE2L2, MSH2, SDHA, GATA6, FH, MST1R, MYD88, ARID1A, ROS1, CREB3L2, ATRX, FGFR1, FAT1, PDGFB, AXIN1, CAMTA1, FANCE, ATR, EPHA5, SMAD3, PARP1, PRKDC, AURKA, NSD1, TEK, BRCA2, RET, COL1A1, FGFR3, ATM, IGF1R, KMT2A, PIK3CA, EP300, ZNF703, GSK3B, BAP1, FOXP1, IKZF1, FLT1, RNF43, CDKN2C, NOTCH4, GRIN2A, KDM5A, JAK3, CCN6, TBX3, RB1, KMT2D, LRP1B, AXIN2, IDH2, JAK1, ERBB3, TMPRSS2, EGFR, INHBA, ETV6, RECQL, TSC2, FANCD2, CHD2, DNMT3A, FLT3, FANCL, CDKN2A, SPEN, NOTCH2, CHD4, PRKCI, NF1, ARID2, STAT3, IRF4, FLT4, FBXW7, PTEN, CDKN1A, TSC1, NOTCH1, PTCH1, TET1, BCOR, CREBBP, IGF2, RANBP2, SOX9, ASXL1, NCOA2, AKT3, CDK6, NTRK2, MTOR, FYN, ABL1, MAP3K13, IDH1, DOT1L, BCL6, TERT, BCL2, STAG2, MLH1, POLE, PDCD1, MAP3K1, SMARCB1, ETV1, PDGFRB, CDH1, SYK, SMARCD1, KEAP1, BTK, DAXX, TOP1, PAX5, KMT2C, MYC, FAT4, ADGRA2, SETD2, HSP90AA1, GATA4, NOTCH3, NCOR1, PAK3, JAK2, CTCF, FGF14, ALK, GRM3, PDGFRA, APC, TAF1, EPHB1, NF2, CIC, WT1, PRDM1, SMO, TET3, TP53, SF3B1, KIT, PIK3CD, MED12, FLCN, RPTOR, SUFU, MET, AMER1, ERBB2, HGF, RXRA, CD79B, EWSR1, SMAD2, EPHA7, RAC1, AXL, BRD4, PIK3CG, GNAS, CCND3, HNF1A, PREX2, H3-3A, RICTOR, PMS2, MEN1

Column: 41467_2022_33351_MOESM5_ESM.xlsx-23_mutation_profiles-C43
Caption: Profile_2 of 23 major tumor sites based on the ICD_10 classification system (Supplementary Data **1_Sequencing data_23 mutation profiles**)  Supplementary Data 1
Genes (147): BCORL1, COL1A1, PDK1, CXCR4, TSC2, FANCC, GLI1, GNA11, SUFU, SETD2, BRCA2, FUS, DDR1, MED12, NTRK3, ATRX, ATR, KAT6A, PDGFRA, ALK, RANBP2, TNFAIP3, JUN, ERBB3, NUP93, GABRA6, AURKB, AXL, RAD51B, EMSY, EPCAM, ROS1, NF2, SNCAIP, GRM3, ABL1, FGFR2, CDK12, EPHA7, RECQL, TET2, PLCG2, INPP4B, EPHA3, SMARCA4, PDGFRB, ARFRP1, PIK3CB, VEGFA, CDK8, BTK, LYN, NSD2, KIT, PIK3R1, NF1, CREB3L1, NSD1, CREBBP, TGFBR1, ESR1, KDM5A, BMPR1A, PALB2, TAF1, FOXP1, GRIN2A, PTCH1, KMT2C, PBRM1, PIK3CA, ABL2, SF3B1, POLE, MYCL, BARD1, TET3, EGFR, FAT1, GNAS, TGFBR2, ADGRA2, FLT4, ASXL1, LRP1B, FLT3, KEL, IL7R, FOXL2, GATA6, MET, GATA4, CBL, SMARCD1, NOTCH1, TP53, PIK3CG, RPTOR, TEK, TYK2, SDHB, ARID2, CAMTA1, RAC1, CHD4, BRAF, FGF6, GNAQ, TERT, CTNNB1, PRDM1, NR4A3, AMER1, PRSS1, RAD54L, PTEN, SSX1, ARID1A, RET, APC, STAG2, FYN, TSHR, KDM6A, FAT4, FGF3, MEN1, DICER1, FUBP1, KMT2D, RBM10, HRAS, DOT1L, NOTCH4, NRAS, BRCA1, TFE3, BAP1, MRE11, PREX2, ACVR1B, SYK, MAP2K2, PAX5, ERBB4, KRAS, SPEN

Column: 41467_2022_33351_MOESM5_ESM.xlsx-23_mutation_profiles-C47_C49
Caption: Profile_2 of 23 major tumor sites based on the ICD_10 classification system (Supplementary Data **1_Sequencing data_23 mutation profiles**)  Supplementary Data 1
Genes (323): FOXO1, BTG1, RAD51D, STAT3, STAG2, MEN1, RNF43, AKT2, ADGRA2, TMPRSS2, SDHA, DDR2, CUL3, CD79A, FOXL2, TP53, NOTCH1, MLH1, TGFBR1, PDCD1, BRD4, TET3, BTK, ERBB3, VEGFA, JAK2, CARD11, DOT1L, GNAS, RAD52, LCK, ABL1, CHD4, TNFAIP3, FEV, KMT2C, GATA4, FGFR4, FGF23, LZTR1, CTNNB1, MDM2, BRAF, RANBP2, ERBB2, SYK, TCF7L2, KMT2A, BAP1, GRIN2A, SDHD, COL1A1, AMER1, TENT5C, EPCAM, CXCR4, NR4A3, ARID1B, NKX2-1, MPL, CAMTA1, KDM6A, SPEN, CDKN2B, NFKBIA, MAP2K4, MUTYH, RET, MDM4, CBFB, NOTCH4, FAT1, FBXW7, NSD2, EMSY, ERBB4, NTRK2, PIK3R1, BCR, FRS2, IKBKE, ETV1, IGF1R, CHEK1, NF1, LYN, IDH2, PRDM1, NOTCH3, MCL1, DAXX, CIC, PREX2, BCL2L1, KAT6A, TET1, HRAS, ZNF703, CD274, BLM, FANCL, MAP3K1, NUP93, PTCH1, MYB, CDH1, RARA, PBRM1, BARD1, FOXP1, HSP90AA1, SDHC, NCOR1, SMARCA4, STK11, PIK3CD, FANCD2, CTNNA1, NF2, FGF14, PTEN, BRCA2, FLT4, TBX3, TET2, DDR1, KIT, FAT4, CHEK2, NRG1, SF3B1, ACVR2A, PIK3CG, CEBPA, PRKCI, INPP4B, AURKB, AXIN2, NTRK1, SRC, ETV4, SNCAIP, MED12, ERG, XPO1, SMARCD1, SOX10, RICTOR, RBM10, ROS1, GNAQ, IKZF1, KDR, TEK, KMT2D, CDK4, RUNX1T1, BCL6, H3-3A, CDK12, NSD1, U2AF1, EP300, NCOA2, FLT1, IRS2, TAF1, MAP3K13, GABRA6, BCOR, IDH1, EWSR1, TYK2, AXIN1, PRKDC, SOX9, PDCD1LG2, HGF, PDK1, IRF4, AR, APC, SMO, INHBA, BCL2L11, GATA2, JAK1, ETV5, KDM5A, FANCC, PRSS1, YES1, MAP2K1, SETD2, KRAS, NRAS, FGF3, FANCA, CDKN1A, PIK3CB, TGFBR2, SS18, EPHA3, PRSS8, TERT, FAS, ESR1, ARAF, MSH6, CYP17A1, MTOR, MRE11, PPP2R1A, DNMT3A, CDKN2A, FLCN, STAT4, JAK3, HNF1A, AURKA, PALB2, BCORL1, TSC2, PDGFRA, TOP1, PARP1, PMS2, PIK3CA, ATR, MYC, FGF4, CDKN1B, AXL, ZNF217, SMAD3, EPHB1, DICER1, AKT1, ALK, GSK3B, PIK3R2, RB1, POLE, ARID2, MITF, TSHR, CCND1, FANCF, ITK, TNFRSF14, PAX5, ATRX, EGFR, LRP1B, NFIB, PLCG2, MYCN, CREBBP, BMPR1A, XIAP, ETV6, CDC73, RXRA, SUFU, ABL2, PTK6, MST1R, FUS, EPHA7, RAD50, KLHL6, HSD3B1, FH, ASXL1, FLI1, CCND2, PIK3C2B, SMARCB1, PDGFRB, MERTK, FGFR1, SDHB, PARP2, SMAD2, CDKN2C, BRIP1, RAF1, KDM5C, CHD2, IGF2, FGFR2, FGF6, RPTOR, PDGFB, CSF1R, RAD54L, PARP3, ATM, NTRK3, KEL, WT1, CTCF, TFE3, ARID1A, GATA3, POLD1, FGFR3, IL7R, MET, EPHA5, KEAP1, GNA13, FGF10, PAK3, NBN, RAC1, CCNE1, GRM3, MSH2, GLI1, NOTCH2, BRCA1, FLT3

Column: 41467_2022_33351_MOESM5_ESM.xlsx-23_mutation_profiles-C50
Caption: Profile_2 of 23 major tumor sites based on the ICD_10 classification system (Supplementary Data **1_Sequencing data_23 mutation profiles**)  Supplementary Data 1
Genes (322): EPHA5, STAG2, ETV5, ATM, PRKDC, GATA3, EPHB1, NOTCH3, SPOP, DDR2, SMARCD1, EZH2, GATA4, ALK, PBRM1, TMPRSS2, ROS1, NKX2-1, MET, PTEN, ZNF217, JAK3, SDHA, FANCA, COL1A1, GNAQ, RAC1, RAD52, CDC73, MPL, SOX2, SMAD3, ETV6, PIK3CD, MED12, MAP2K1, MDM4, AXL, QKI, MERTK, EGFR, ERBB2, FGF3, YES1, CYP17A1, NFIB, LCK, MSH6, U2AF1, ABL1, NSD1, KAT6A, CSF1R, ACVR1B, RHOA, RAD54L, MAP3K1, TET3, SMAD2, KLHL6, NUP93, SETD2, KMT2A, H3-3A, AKT2, BLM, CDK8, DAXX, BMPR1A, PARP3, SOX9, CBL, PTPN11, MTOR, MYB, WT1, KIT, ITK, ERBB3, RANBP2, ERG, SMAD4, FGFR3, CBFB, IL7R, FANCF, FUBP1, PARP2, NFE2L2, TOP1, MYC, SNCAIP, GRM3, MST1R, TET1, NTRK3, KDR, REL, CXCR4, FOXL2, KDM5C, ARID1A, BCORL1, EPHA7, DNMT3A, RUNX1T1, FANCC, PPP2R1A, CDK12, CDH1, EPHA3, RAD51C, PIK3R1, NR4A3, CTCF, ESR1, NFKBIA, IRS2, EP300, FGFR1, PRDM1, ARID2, FEV, CHD2, GRIN2A, MYCN, DOT1L, PREX2, FOXO1, FGF23, FLI1, CREBBP, MRE11, PIK3CG, NTRK2, AKT1, INHBA, JAK2, SF3B1, MITF, SMO, FGF14, PTCH1, BCL2L2, NOTCH2, BAP1, RECQL, ACVR2A, FGFR2, MAP2K2, ADGRA2, GLI1, FLT3, GSK3B, BRD4, AXIN1, CHEK2, NOTCH1, FLT1, SMARCA4, STAT3, NCOA2, IGF2, FGF12, NSD2, TP53, RNF43, POLE, VHL, NBN, MUTYH, RB1, NTRK1, IRF4, HSP90AA1, XIAP, FANCD2, SSX1, BRAF, CRBN, TAF1, KDM6A, PMS2, AR, MYCL, ETV4, EWSR1, MEN1, TERT, NOTCH4, EPCAM, BCR, DICER1, RAD51B, PRKCI, FYN, IGF1R, TSC2, GATA6, PTK6, CDKN1B, CTNNA1, ARFRP1, EMSY, APC, KDM5A, FAS, BTK, POLD1, CD79B, ASXL1, GNA11, STK11, FGF6, SMARCB1, RET, TET2, NPM1, TIPARP, IRF2, MLH1, PDGFRA, PAX5, SPEN, BCL2L1, CIC, JUN, TYK2, FRS2, NRG1, PIK3CA, TFE3, PIK3CB, PIK3C2B, GATA2, RARA, CAMTA1, ATR, LRP1B, RPTOR, CCNE1, IDH2, PARP1, CCND1, IKZF1, RAD50, FOXP1, DDR1, MCL1, ARID1B, STAT4, BARD1, AKT3, CDK6, FANCL, FANCG, RAD51D, SYK, BCOR, FGF19, TGFBR1, TGFBR2, TSC1, ERBB4, CREB3L1, AMER1, PALB2, PDCD1, SOX10, GABRA6, RXRA, CREB3L2, CARD11, AXIN2, GATA1, MAP2K4, CDKN2A, HSD3B1, XPO1, FGFR4, ATRX, ETV1, RBM10, PAK3, RAD51, FH, KEAP1, FLT4, MDM2, BRCA1, ZNF703, NF1, JAK1, BRIP1, LZTR1, PDGFRB, NCOR1, CCND3, HRAS, TEK, CDK4, CHD4, TBX3, PRSS8, SRC, KMT2D, KRAS, BRCA2, NF2, FBXW7, FAT1, ZNF750, KEL, HGF, SDHB, KMT2C, PIK3R2, INPP4B, ABL2, FAT4, RICTOR, RUNX1

Column: 41467_2022_33351_MOESM5_ESM.xlsx-23_mutation_profiles-C53
Caption: Profile_2 of 23 major tumor sites based on the ICD_10 classification system (Supplementary Data **1_Sequencing data_23 mutation profiles**)  Supplementary Data 1
Genes (230): WT1, IKBKE, BRAF, POLD1, CRBN, AMER1, BARD1, NOTCH3, MET, NF1, FANCL, AKT3, ETV6, ASXL1, PREX2, KMT2C, ERG, CDK6, IRS2, CIC, FOXP1, STK11, IRF2, NTRK2, MLH1, EPHA3, CDH1, DDR1, KMT2D, PRDM1, ERBB2, CREBBP, PDGFRB, HSP90AA1, GRM3, TET2, PBRM1, RNF43, NOTCH1, GATA1, CDKN2A, NUP93, MAP3K13, ERBB4, NRG1, KRAS, GNAS, NOTCH4, PIK3R1, EPHA5, MTOR, NCOA2, BRCA1, CBL, PIK3CA, CTNNA1, NR4A3, YES1, PIK3CD, REL, BCOR, CTNNB1, FGF10, ADGRA2, TBX3, RAD54L, FGFR4, RAD51, DOT1L, KLHL6, FGFR3, KDM6A, FGFR2, RUNX1T1, KMT2A, IDH2, NSD2, COL1A1, LYN, MYD88, CXCR4, PARP1, NFE2L2, GATA4, GATA6, SPEN, CAMTA1, BTK, RICTOR, ETV1, MAP3K1, CTCF, ATM, FGF3, FBXW7, ATF1, PTEN, SPOP, ATRX, BRD4, TGFBR1, NSD1, NKX2-1, RANBP2, RBM10, BAP1, TNFAIP3, FOXO1, CHD2, MERTK, AKT1, CYP17A1, ROS1, XIAP, PAK3, AURKB, FGF4, RPTOR, PDGFB, JUN, TYK2, FANCE, BCORL1, FANCC, SS18, SDHA, IGF2, FLT1, ZNF750, PRSS1, TP53, SYK, ERBB3, FAT4, EPHA7, NPM1, EZH2, GLI1, TFE3, NCOR1, ARAF, SETD2, PDGFRA, ARID2, MSH6, POLE, AKT2, SMAD4, CDK8, DDR2, MYC, PDCD1LG2, DICER1, TOP1, EPHB1, ARID1B, TCF7L2, ABL1, BRIP1, TET3, MDM2, ALK, TEK, PMS2, NBN, JAK3, SOX2, CARD11, NTRK3, CHD4, PIK3R2, ATR, BRCA2, TGFBR2, KIT, MUTYH, PRSS8, CREB3L2, PTCH1, FLT3, U2AF1, MST1R, FANCA, MED12, EGFR, KAT6A, ACVR2A, CDK4, NF2, JAK1, RUNX1, TSC2, GNA13, PRKDC, PIK3CB, AXIN2, JAK2, FANCD2, BCL2L11, CDK12, RHOA, INPP4B, STAT3, APC, STAG2, KDR, VEGFA, SUFU, TERT, PDK1, FRS2, ARID1A, RXRA, DNMT3A, EP300, FAT1, LRP1B, KEAP1, CSF1R, PIK3C2B, ZNF703, MYCN, AXL, GRIN2A, SMARCA4, TAF1, RB1, AXIN1, KDM5C, CYLD

Column: 41467_2022_33351_MOESM5_ESM.xlsx-23_mutation_profiles-C54-C55
Caption: Profile_2 of 23 major tumor sites based on the ICD_10 classification system (Supplementary Data **1_Sequencing data_23 mutation profiles**)  Supplementary Data 1
Genes (292): ESR1, CHD2, NFE2L2, TET3, INPP4B, PAX5, TNFAIP3, TSC2, RAF1, RHOA, TOP1, LCK, KLHL6, SF3B1, PDGFRB, SSX1, RAC1, GLI1, ERG, MAP2K1, FGF10, STAG2, FLT4, PRDM1, FUS, CCND1, SPOP, HRAS, IKZF1, RAD52, EMSY, KDM5C, EWSR1, CTCF, AMER1, INHBA, SOX2, BARD1, PIK3R1, TP53, MET, BRCA2, POLE, SMARCA4, FANCA, KMT2A, MAP2K2, EPHB1, ACVR2A, SMAD3, CTNNA1, RUNX1T1, GNAQ, BCR, DICER1, CDKN1B, AR, KIT, CYLD, SMARCD1, SMAD2, PTCH1, CHD4, CAMTA1, CRBN, PRKCI, YES1, KDR, NTRK3, VEGFA, RECQL, XPO1, REL, AXIN1, PIK3CD, KMT2D, PTPN11, EPHA7, SNCAIP, IGF1R, RNF43, PALB2, MSH2, CRKL, CSF1, EGFR, RXRA, CDC73, MYCL, TFE3, KRAS, RICTOR, EPHA5, JAK2, NCOA2, ETV5, FANCD2, FAT1, STK11, TAF1, BRIP1, CDKN1A, PAK3, ZNF750, APC, DOT1L, DDR2, SOX9, TSHR, COL1A1, ERRFI1, NUP93, KDM5A, MST1R, CDH1, TCF7L2, CBFB, FGFR1, NTRK1, BCOR, RAD51D, SETD2, JAK1, IDH1, PRSS8, NOTCH1, PIK3CB, TEK, KDM6A, BLM, RAD51C, FGFR3, NTRK2, CSF1R, ARFRP1, PRSS1, BTK, FGFR2, MED12, FANCF, MSH6, TIPARP, BCORL1, FANCG, NF1, ABL2, RPTOR, ERBB2, CDK8, CARD11, PIK3C2B, FGF23, KAT6A, ARID1A, TYK2, ATRX, PDGFRA, ARID1B, TERT, ACVR1B, HSD3B1, RET, AKT3, ETV6, FH, ETV4, MAP3K13, AXL, FGF12, ATM, TBX3, GATA4, KMT2C, FAS, STAT4, QKI, XIAP, BRCA1, IDH2, RANBP2, GABRA6, PIK3CG, BRD4, POLD1, BAP1, ABL1, MAP2K4, ITK, MITF, EP300, NOTCH2, BMPR1A, NBN, CDKN2A, CCND3, CBL, CREB3L2, MUTYH, CHEK1, GRIN2A, GNAS, FGF6, TSC1, ALK, IKBKE, DAXX, FAT4, SRC, PREX2, CDK4, NSD2, NFIB, TMPRSS2, GNA13, NOTCH4, TET2, IRS2, FBXW7, NF2, IGF2, ERBB4, BCL2L11, HSP90AA1, FYN, PBRM1, MTOR, FANCL, LRP1B, PMS2, MEN1, CIC, BRAF, AKT1, GNA11, NRG1, GSK3B, PIK3CA, U2AF1, MYB, JAK3, SMO, PRKAR1A, MPL, LZTR1, RBM10, PLCG2, ASXL1, FLT1, NCOR1, CD79A, IRF4, FGFR4, ATR, SDHD, GATA6, KEL, NFKBIA, NR4A3, PPP2R1A, ETV1, PTEN, GID4, ARID2, PRKDC, NRAS, CREBBP, ROS1, SYK, PARP3, MYC, ERBB3, NOTCH3, EPHA3, ADGRA2, LYN, MAP3K1, SS18, GATA3, TET1, NSD1, RB1, SPEN, SMAD4, CHEK2, CCN6, FUBP1, RAD50, CTNNB1, FLT3, GRM3, FOXO1, MRE11

Column: 41467_2022_33351_MOESM5_ESM.xlsx-23_mutation_profiles-C56
Caption: Profile_2 of 23 major tumor sites based on the ICD_10 classification system (Supplementary Data **1_Sequencing data_23 mutation profiles**)  Supplementary Data 1
Genes (317): FANCL, PRKDC, ETV1, NF2, AMER1, IL7R, TOP1, RUNX1, KMT2C, TGFBR1, H3-3A, DOT1L, FLT4, ARAF, IRF2, FAT1, CARD11, KEL, MAP2K4, SMAD2, MSH6, ERBB3, PLCG2, FOXP1, PIK3CB, NSD1, AXL, JAK1, PDGFRB, MAP3K1, FOXO1, EWSR1, SUFU, AURKB, SMAD3, BCORL1, FANCA, AKT3, GNA13, NBN, CYP17A1, TP53, CSF1R, TIPARP, FRS2, ERBB2, EPHB1, ZNF750, IDH2, KMT2D, CDH1, PDCD1, NOTCH4, CDKN2A, ROS1, VEGFA, ERBB4, FGF6, PRDM1, NSD2, NOTCH3, RPTOR, FUS, REL, EP300, MAP2K1, SMARCA4, SPOP, NKX2-1, CD274, AXIN1, MDM4, PIK3CA, TFE3, BRAF, GNA11, IKBKE, MYCN, DAXX, FOXL2, PAK3, CDC73, YES1, NFE2L2, FLT3, COL1A1, PIK3C2B, BCOR, BTG1, RAD51, AKT1, CD79A, GRIN2A, NFIB, MTOR, CTCF, ESR1, TSC2, MAP3K13, PTEN, SMAD4, NCOA2, NTRK2, FGF14, PPP2R1A, TET3, RAD50, CHD4, EPCAM, GLI1, BTK, POLD1, TBX3, BMPR1A, FUBP1, BRIP1, KDM5C, XRCC2, NF1, MITF, FBXW7, AXIN2, GNAQ, SMARCB1, APC, ADGRA2, FAS, STAT4, MSH2, GATA2, ASXL1, GSK3B, MDM2, KDM6A, PARP3, RAD51B, FGF10, BRCA1, FANCD2, ARID1A, VHL, CBL, PTK6, ALK, SPEN, SNCAIP, LRP1B, FLCN, PAX5, XPO1, KEAP1, CIC, IRS2, KMT2A, MRE11, FANCE, DICER1, SDHD, NOTCH2, STAG2, RICTOR, PRKACA, CREBBP, EPHA5, MYC, FAT4, FGF12, MCL1, HSD3B1, FGFR4, FGFR1, TGFBR2, CHEK2, PTPN11, CYLD, EMSY, MERTK, CRKL, ETV5, ACVR1B, NFKBIA, TYK2, RNF43, PARP2, NUP93, ARID2, STK11, SF3B1, JAK2, CTNNB1, RAF1, STAT3, PMS2, DNMT3A, TMPRSS2, RAD52, ERRFI1, KDM5A, IKZF1, IDH1, HRAS, ZNF217, MLH1, RB1, PIK3R2, SRC, HGF, BRD4, ATRX, FGFR2, TEK, ARFRP1, TERT, ACVR2A, JAK3, PIK3R1, ABL2, PIK3CD, RAD51D, ATR, MED12, ITK, HNF1A, SOX10, KAT6A, TNFAIP3, NCOR1, NRG1, ZNF703, FH, CAMTA1, ERG, SMARCD1, CREB3L1, CCNE1, MET, TSHR, WT1, ATM, NRAS, RAD54L, DDR2, RBM10, CTNNA1, PRSS1, CHD2, DDR1, BAP1, NR4A3, BLM, TENT5C, FGF23, LCK, ARID1B, INPP4B, CDK12, SOX9, POLE, TET2, PBRM1, PIK3CG, RET, XIAP, CDKN1B, TAF1, PARP1, GATA4, GABRA6, FLT1, FGFR3, FGF4, ETV4, FYN, NTRK1, JUN, RUNX1T1, TSC1, PRKCI, RANBP2, TCF7L2, LYN, EPHA3, ETV6, FGF3, KDR, SETD2, GATA6, CDKN1A, PTCH1, NOTCH1, IGF1R, CDK8, EGFR, MST1R, GRM3, AR, GID4, SOX2, TET1, BRCA2, QKI, EPHA7, KRAS, GNAS, BCR, CEBPA, PREX2, NTRK3, LZTR1, BCL6, PRSS8, AKT2, CUL3, SMO, EZH2, PALB2, GATA3

Column: 41467_2022_33351_MOESM5_ESM.xlsx-23_mutation_profiles-C61
Caption: Profile_2 of 23 major tumor sites based on the ICD_10 classification system (Supplementary Data **1_Sequencing data_23 mutation profiles**)  Supplementary Data 1
Genes (81): RBM10, PIK3CD, FYN, SPOP, KLHL6, GABRA6, MYC, APC, ACVR2A, EPHB1, KDM6A, CAMTA1, CREBBP, CUL3, NRG1, SNCAIP, NOTCH2, FANCC, ATR, FGFR2, ATM, NUP93, PLCG2, NTRK1, CDKN1B, ASXL1, KMT2D, KMT2C, TP53, AKT2, U2AF1, CSF1R, PARP3, NTRK3, CDK12, FLI1, CTNNB1, WT1, EWSR1, CYLD, BRAF, EP300, GNAS, PIK3CG, ETV1, NSD1, CTNNA1, AKT1, JAK3, EPHA3, KAT6A, FANCD2, ERG, ARID2, ARID1B, CHD4, SDHA, BRCA1, PRKCI, ERBB2, PREX2, FUS, MET, RAD52, MST1R, PTEN, NCOR1, ARID1A, MTOR, FLT3, RUNX1T1, SMAD4, BAP1, DDR2, PBRM1, ABL2, HGF, FLT4, BCR, FAT1, VEGFA

Column: 41467_2022_33351_MOESM5_ESM.xlsx-23_mutation_profiles-C64-C65
Caption: Profile_2 of 23 major tumor sites based on the ICD_10 classification system (Supplementary Data **1_Sequencing data_23 mutation profiles**)  Supplementary Data 1
Genes (289): PRSS8, AKT1, PIK3C2B, SDHA, POLE, GNAQ, BCL2L1, SRC, EPHA3, MET, NOTCH4, NCOR1, NOTCH1, ZNF217, GNAS, BAP1, SS18, DAXX, XIAP, BRCA1, SNCAIP, CSF1R, FANCC, BCL2, PDGFRB, HNF1A, CHD4, CDKN2A, CDH1, FLCN, SETD2, FGFR4, PAX5, KEL, NF2, NCOA2, FGF6, KDM6A, NF1, ATM, MSH6, NOTCH2, IKBKE, GATA6, PDGFB, FANCD2, KAT6A, PIK3CB, TET1, MYCL, MITF, DDR2, ARID1A, MAP2K1, NFIB, TSC1, ATF1, CTNNA1, CCND1, FYN, ASXL1, IRS2, FLT3, AMER1, CD79B, NTRK1, CDKN1A, COL1A1, CEBPA, GRM3, ADGRA2, IRF4, FGF19, ITK, PIK3R1, ETV6, REL, ERBB3, GRIN2A, FANCA, ROS1, INPP4B, FOXL2, SMAD4, TENT5C, MDM4, FANCE, SSX1, CTCF, FH, CSF1, TAF1, CRKL, CHEK1, AURKA, CCNE1, TGFBR2, PIK3CA, ACVR1B, EPHA7, ARID1B, PDGFRA, KEAP1, ARFRP1, KMT2D, JAK1, PTEN, RUNX1, TET3, AURKB, NRG1, SPOP, ZNF703, CDK12, MLH1, NTRK2, PMS2, GNA13, PTPN11, BTK, RXRA, BCL6, ERBB2, CUL3, APC, MDM2, PTCH1, CHD2, CDK6, CRBN, BCOR, PARP1, VHL, PDK1, TP53, NR4A3, CREB3L2, RET, KDR, DICER1, FOXO1, GLI1, IL7R, RPTOR, BCR, RAC1, BRD4, FGF23, CBFB, PPP2R1A, MAP3K1, CDKN2C, H3-3A, JUN, BCORL1, AXL, PREX2, FLT4, NTRK3, RBM10, NOTCH3, BRIP1, MSH2, SUFU, YES1, SDHC, NKX2-1, HRAS, TERT, ETV5, PIK3R2, AKT2, ETV4, TIPARP, MUTYH, ARID2, FGF12, PDCD1, STAG2, LYN, SMARCD1, NUP93, NFE2L2, AXIN1, PARP2, PALB2, MERTK, TCF7L2, EMSY, TYK2, TOP1, MAP2K4, LRP1B, KIT, STAT3, RAD50, BRCA2, MED12, HSP90AA1, CBL, ERRFI1, FGFR3, TMPRSS2, FBXW7, EPHA5, DOT1L, SF3B1, FAT4, GATA1, NBN, GATA3, FGF3, POLD1, BMPR1A, KDM5A, ESR1, PIK3CG, SYK, FAT1, ABL2, KDM5C, RAF1, RAD51, DNMT3A, ERG, RB1, CDC73, TSHR, SPEN, BLM, IKZF1, LZTR1, KRAS, MEN1, FGF14, PRKAR1A, RUNX1T1, FANCF, CARD11, IDH2, TBX3, PLCG2, CDK8, ERBB4, ATRX, ATR, ALK, SMARCB1, RANBP2, FGF10, IGF1R, FANCL, EPCAM, XPO1, JAK3, PRKCI, MAP3K13, RICTOR, PRKDC, CAMTA1, HGF, EGFR, CREB3L1, NFKBIA, FRS2, MYB, ABL1, STK11, FUBP1, NSD1, CYP17A1, CIC, NSD2, TGFBR1, TSC2, CHEK2, RNF43, SMARCA4, EZH2, PBRM1, TET2, KMT2C, FLT1, KMT2A, ZNF750, WT1, MST1R, MTOR, CREBBP

Column: 41467_2022_33351_MOESM5_ESM.xlsx-23_mutation_profiles-C66-C67
Caption: Profile_2 of 23 major tumor sites based on the ICD_10 classification system (Supplementary Data **1_Sequencing data_23 mutation profiles**)  Supplementary Data 1
Genes (331): STK11, ETV5, ZNF217, ARID2, VEGFA, PRKDC, ABL2, BRCA2, RAD51B, NSD2, CREB3L1, NSD1, FOXL2, NKX2-1, TOP1, HNF1A, AXL, FANCA, IRF2, FUBP1, JAK1, MYCN, TEK, H3-3A, NR4A3, IRF4, GNA11, EPCAM, RUNX1, GRIN2A, U2AF1, ATM, FUS, ERBB2, TMPRSS2, RAD50, PIK3CG, SOCS1, PAX5, FOXO1, MYC, FGF14, PARP3, CUL3, FLT4, PALB2, DNMT3A, SOX9, PLCG2, SETD2, GLI1, EZH2, EMSY, MSH2, MET, CBFB, PRKACA, FGFR4, PAK3, TERT, MSH6, RANBP2, SPEN, FGFR1, FANCC, TCF7L2, PRDM1, AXIN1, TGFBR2, PTCH1, NOTCH2, IGF1R, NOTCH1, CDC73, NCOA2, MPL, PTPN11, SPOP, SMARCB1, ACVR1B, ATF1, KEAP1, KDM5A, FGF3, TSC1, JAK2, BLM, FYN, RNF43, FGF10, STAT3, KDM5C, SMARCA4, NOTCH3, PPP2R1A, KAT6A, BTK, ERBB4, RXRA, STAG2, PBRM1, BRCA1, AKT1, FLT1, BCL2, PDCD1, KMT2A, NTRK3, ATRX, PRKCI, BAP1, POLD1, GSK3B, CHD4, CYLD, EPHB1, KDM6A, PREX2, NOTCH4, IDH1, PIK3CD, CDH1, RAD51D, SDHA, TGFBR1, EWSR1, NUP93, BMPR1A, ARID1B, SS18, ERBB3, KDR, BRD4, NTRK1, NFKBIA, KLHL6, IDH2, MYCL, KMT2D, EPHA7, DDR1, SNCAIP, FANCF, BRAF, CDKN1A, HRAS, CREBBP, BCR, CDKN1B, NF2, ESR1, COL1A1, BCOR, SRC, FAT4, LZTR1, CRKL, ALK, TBX3, ARFRP1, STAT4, CDKN2A, ASXL1, KIT, BCL2L1, NCOR1, WT1, SUFU, MAP3K1, KMT2C, APC, GABRA6, AURKB, RUNX1T1, RAD51C, INPP4B, CARD11, MAP2K2, KRAS, ETV1, MERTK, PDGFRA, MRE11, FGFR2, FGFR3, CHD2, CEBPA, EP300, RPTOR, MED12, AKT2, PDGFB, MLH1, GRM3, REL, EPHA3, NBN, ZNF703, RAF1, TP53, FANCG, TENT5C, TET1, MUTYH, TAF1, PIK3CA, DOT1L, CAMTA1, RB1, CCN6, TIPARP, DICER1, SOX2, CDK12, PTK6, AXIN2, POLE, BCL2L11, FANCD2, FANCL, LRP1B, RET, CD274, TYK2, CDK8, TSC2, GATA4, DAXX, SF3B1, XIAP, GNA13, SMAD2, ABL1, MYB, TSHR, PDK1, TET2, CSF1R, EGFR, SOX10, ITK, PARP2, FOXP1, MDM4, BCL6, HSD3B1, ERG, ARID1A, MEN1, GATA3, CCND2, ATR, PMS2, CCND3, GATA1, PRSS1, FGF19, SMO, RAD54L, CDKN2B, RBM10, PIK3R1, TET3, SSX1, RHOA, HGF, CIC, CCND1, RAD51, IL7R, CREB3L2, PRKN, PDGFRB, GNAQ, HSP90AA1, ARAF, EPHA5, MDM2, MITF, NRG1, SMAD3, BRIP1, MAP3K13, NRAS, NPM1, FLT3, RICTOR, CTCF, JAK3, CTNNB1, KEL, FAT1, FANCE, ETV6, QKI, ROS1, FRS2, NF1, ZNF750, FGF23, CRBN, IRS2, LYN, FH, MYD88, LCK, CTNNA1, GATA6, SMAD4, CYP17A1, CHEK2, MST1R, SDHC, ACVR2A, PIK3R2, CD79B, NFE2L2, MTOR, BCORL1, MAP2K1, XPO1, SYK, FBXW7, AMER1, FGF6, PTEN, SMARCD1, PIK3C2B, AR, CBL, GNAS

Column: 41467_2022_33351_MOESM5_ESM.xlsx-23_mutation_profiles-C70-C72
Caption: Profile_2 of 23 major tumor sites based on the ICD_10 classification system (Supplementary Data **1_Sequencing data_23 mutation profiles**)  Supplementary Data 1
Genes (267): MYCL, NCOA2, APC, IKZF1, FRS2, ERG, PRKAR1A, XRCC2, IDH1, ERBB3, CARD11, ETV1, RUNX1, FGF23, MAP3K13, ROS1, CTNNB1, NOTCH2, BLM, MET, CDK12, JAK2, RXRA, ABL1, NOTCH4, SPOP, KMT2D, EGFR, GATA2, BAP1, SOCS1, AXIN2, GATA4, MTOR, PRKCI, GNAS, TENT5C, PRKDC, AMER1, MAP2K1, RB1, CTCF, FOXP1, DDR2, ALK, FYN, ARAF, MRE11, SF3B1, FLT4, PIK3CD, BRAF, PDCD1LG2, CHD4, MITF, NTRK1, ETV5, KMT2C, PREX2, FGF19, TCF7L2, CHD2, PIK3C2B, RUNX1T1, LCK, BCR, RAD51B, IL7R, FLCN, KRAS, NF1, VEGFA, BTG1, POLE, BCORL1, RPTOR, AKT3, TSC2, BRIP1, SDHA, NRAS, MERTK, CDKN1B, CD79B, ZNF703, FOXO1, FUBP1, PAX5, ATRX, KMT2A, PRDM1, CDK4, FAT1, SETD2, TSHR, BARD1, PTEN, PARP1, KEAP1, PPP2R1A, PRKN, SMAD2, ADGRA2, GATA3, SRC, CRKL, MEN1, POLD1, WT1, CSF1R, EP300, PAK3, RNF43, SYK, MED12, RANBP2, ERBB2, FANCD2, CDKN2C, TNFAIP3, MST1R, LRP1B, GRM3, CAMTA1, QKI, AKT1, NUP93, NFIB, JUN, RICTOR, CDH1, INPP4B, COL1A1, EPHA5, XPO1, IDH2, NOTCH3, ERBB4, ZNF217, CBL, TP53, SMARCA4, TAF1, MYC, GNA11, ESR1, ARID1B, H3-3A, TBX3, FANCA, MSH2, CIC, TFE3, CDK8, AKT2, BCL2, PTCH1, BTK, CYP17A1, CREB3L1, PDGFRB, FANCE, TERT, KDR, ARID2, NCOR1, BCOR, PBRM1, TEK, JAK3, GSK3B, ATR, GATA6, CDKN2A, EPHB1, FGF14, RET, LZTR1, SOX10, PMS2, HGF, ARID1A, IGF1R, PRKACA, SNCAIP, ASXL1, SMARCB1, FGFR4, MUTYH, KLHL6, PTPN11, KIT, MAP3K1, NSD1, PDGFRA, FANCG, RAD52, EPHA3, RAD51D, KAT6A, ZNF750, PIK3CG, BCL6, GLI1, DOT1L, SPEN, TSC1, KDM5A, AR, PIK3CA, PIK3R1, HSD3B1, STAT4, TET2, AXIN1, FLT1, MYB, BRCA1, NBN, EMSY, STAG2, TET1, GATA1, IRS2, NOTCH1, NFKBIA, PDCD1, SMAD3, PLCG2, HNF1A, IGF2, AXL, CREBBP, NSD2, KEL, PDK1, ETV4, MSH6, TET3, PIK3R2, BRD4, CHEK1, ITK, MLH1, PRSS1, ATM, FGFR3, FGFR2, DDR1, FOXL2, DICER1, FGF4, XIAP, MCL1, ABL2, FAT4, SSX1, CEBPA, KDM5C, GRIN2A, MAP2K2, TGFBR2, GABRA6, RAD54L, DNMT3A, FGFR1, CYLD

Column: 41467_2022_33351_MOESM5_ESM.xlsx-23_mutation_profiles-C73
Caption: Profile_2 of 23 major tumor sites based on the ICD_10 classification system (Supplementary Data **1_Sequencing data_23 mutation profiles**)  Supplementary Data 1
Genes (335): NRAS, AXIN2, FGFR4, FOXL2, HNF1A, ROS1, CAMTA1, TIPARP, CHD4, BCL6, FAT4, NUP93, ASXL1, H3-3A, MAP2K1, EGFR, BAP1, NKX2-1, RNF43, ARFRP1, GSK3B, ITK, PRKN, TGFBR2, NPM1, GNA13, PDCD1LG2, CSF1R, ARID1A, NTRK1, MAP2K2, DDR1, FOXO1, JAK1, FGFR2, WT1, FRS2, GRM3, CD79A, CHEK1, TMPRSS2, PDCD1, HSD3B1, LMO1, BTK, MEN1, PPP2R1A, TP53, CEBPA, VEGFA, IRF4, TOP1, CUL3, TET3, CTCF, LRP1B, KDM6A, ERBB2, MYCL, BCL2L2, GABRA6, MYD88, PIK3C2B, JAK2, MET, EP300, CREB3L2, TEK, POLD1, ETV4, PIK3CA, CDKN2A, MST1R, RET, TFE3, NR4A3, NRG1, IGF2, PDGFB, ACVR2A, QKI, RAD51D, PTPN11, FOXP1, ABL1, LYN, GATA1, FUBP1, RAD51B, LCK, CYP17A1, ZNF703, BRCA2, FANCG, SOX9, NCOA2, IDH2, ZNF217, HGF, ETV6, CCN6, PARP3, RAD50, IKZF1, GRIN2A, KEL, RUNX1T1, CDH1, MAP2K4, RUNX1, DNMT3A, NFKBIA, ALK, FGF19, SMARCD1, FLCN, CARD11, AXL, SDHD, MSH2, TERT, TNFRSF14, CDK6, EPHA5, STAT4, VHL, TSC2, SPEN, FANCL, XPO1, NF1, FEV, GATA6, NTRK2, BCR, KAT6A, ADGRA2, EZH2, CDK8, SNCAIP, IKBKE, FAT1, FGFR1, IGF1R, RXRA, KEAP1, CSF1, ERBB3, FANCD2, KMT2D, SOX2, SMARCB1, SF3B1, AR, CREB3L1, PAX5, KDM5A, BMPR1A, TCF7L2, SDHB, CDKN2B, FUS, CTNNB1, KMT2A, KMT2C, CTNNA1, FGF10, MERTK, SDHA, MPL, HSP90AA1, GNAQ, KRAS, RARA, CHEK2, STK11, ACVR1B, ARID1B, CCND1, GNAS, FANCF, SETD2, PTCH1, MAP3K1, FGF3, DAXX, SS18, FLT1, RECQL, NBN, ETV5, PRKAR1A, MDM4, CD274, FLT3, NOTCH2, MYB, FLI1, CCNE1, AXIN1, PIK3R1, JAK3, SMAD3, ATF1, PRKDC, RICTOR, ERG, CRKL, NFIB, EMSY, NF2, CHD2, EPHA7, GLI1, HRAS, TET1, RAD51, NOTCH4, IDH1, TNFAIP3, EPCAM, MED12, EPHB1, AMER1, STAG2, KLHL6, STAT3, RBM10, SMAD2, EWSR1, MTOR, LZTR1, RPTOR, BLM, BCOR, FANCA, MAP3K13, PTEN, RAD54L, KDM5C, ARID2, CBL, ABL2, RAF1, IRF2, SRC, FH, APC, DOT1L, NSD2, NOTCH1, BCL2L11, KIT, INPP4B, TSHR, IRS2, GATA2, GNA11, AURKA, ATR, PAK3, PARP2, FLT4, FANCC, ESR1, CD79B, NSD1, TYK2, AKT3, PBRM1, PIK3CD, YES1, CYLD, MRE11, RB1, SOX10, PLCG2, ATM, DICER1, FGF12, RAD52, NOTCH3, NCOR1, KDR, PDK1, ETV1, NFE2L2, ERBB4, BRIP1, FGFR3, PRSS8, TAF1, FANCE, PRKCI, SOCS1, NTRK3, PALB2, CCND3, PDGFRB, PREX2, SUFU, GID4, TBX3, SMARCA4, PRKACA, BARD1, PMS2, PARP1, PIK3R2, TET2, BRD4, POLE, ARAF, DDR2, BRCA1, CBFB, BRAF, SMAD4, TSC1, MDM2, PRSS1, SMO, CIC, SDHC, FGF4, FBXW7, BTG1, RAD51C, CREBBP, MSH6, COL1A1, BCORL1, PTK6, AKT2, ATRX
